Paper: PMC6431191 (part 3 of 5)
Source: Rummagene, which extracts columns of genes from supplementary tables. Genes are given as human symbols even where the study used another organism, and not in the table's order.

Column: pnas.1716314116.sd09.xlsx-VEPTB-Hugo_Symbol
Genes (1456): A1CF ABCA1 ABCA8 ABCC1 ABCC3 ABCC8 ABCG1 ABHD12B ABHD17A ABHD2 ABLIM2 ACACA ACADSB ACAT1 ACBD6 ACO2 ACOT12 ACOXL ACTN1 ACTN2 ACTN4 ADAD1 ADAM12 ADAMTS14 ADAMTS6 ADAMTSL1 ADAMTSL3 ADCY2 ADCY7 ADCY8 ADCYAP1 ADGB ADGRB3 ADGRG3 ADGRG5 ADGRL2 ADGRL3 ADK AGAP1 AGBL1 AGBL4 AGRN AGXT2 AHDC1 AHNAK AHRR AK5 AKAP13 AKAP19 AKAP7 AKNA AKR1D1 ALDH7A1 ALPL AMBP ANK2 ANK3 ANKH ANKRD27 ANKRD44 ANKRD53 ANKRD60 ANKS1B ANO3 ANO5 ANTXR1 ANXA4 AP3B1 APBA2 APBB1 APBB1IP APP AQP9 ARFGEF1 ARHGAP15 ARHGAP22 ARHGAP24 ARHGAP25 ARHGAP26 ARHGAP28 ARHGAP30 ARHGAP8 ARHGEF10L ARHGEF3 ARHGEF7 ARID1B ARMC3 ARMC9 ARNT2 ARPP21 ART5 ASAH1 ASB7 ASIC2 ASTN1 ASTN2 ATAD3A ATAD3B ATAD3C ATF1 ATF2 ATF7IP2 ATG16L1 ATG2B ATIC ATOX1 ATP1A2 ATP1A4 ATP2B1 ATP2B2 ATP2B4 ATP5F1C ATP5MC3 ATP5PD ATP8A1 ATP8A2 ATXN7L1 AUTS2 AZIN1 BAK1 BASP1 BCAS3 BCL2 BCO1 BCR BEAN1 BEGAIN BFSP1 BFSP2 BICDL1 BLCAP BLNK BLTP1 BMP6 BMPER BNC2 BPIFA3 BRAP BRCA1 BRCA2 BRF1 BRINP1 BSDC1 BSPH1 BTBD1 BTF3L4 BTN1A1 C11orf65 C11orf71 C16orf95 C2CD5 C7orf33 C9 CA1 CA10 CA5A CA8 CABCOCO1 CACNA1I CACNA1S CADM2 CADPS2 CALCRL CALD1 CALN1 CALU CAMK2D CAMTA1 CAPN12 CAPN14 CAPN2 CAPN9 CARD10 CARD6 CARF CARMIL1 CARMIL3 CASD1 CBLN2 CBLN4 CCBE1 CCDC12 CCDC141 CCDC171 CCDC186 CCDC38 CCDC39 CCDC6 CCDC60 CCDC81 CCDC85A CCDC85C CCDC88C CCDC89 CCL17 CCL25 CCN5 CCR5 CCSER1 CCT4 CD160 CD163 CD207 CD300A CD81 CD82 CD84 CDC42 CDC73 CDCA2 CDH10 CDH12 CDH13 CDH17 CDH18 CDH23 CDH4 CDH9 CDHR3 CDK18 CDK8 CDKL4 CDON CDV3 CELF2 CELSR1 CEMIP CENPM CEP128 CEP41 CERKL CERT1 CETN3 CFAP20DC CFAP410 CFTR CGB5 CHD9 CHL1 CHRDL2 CHRM3 CHRNA10 CHRNA7 CHST11 CHST8 CIBAR1 CIMAP2 CIROZ CLASP2 CLCF1 CLEC19A CLIP3 CLMB CLMN CLSTN2 CLTCL1 CMIP CNGA3 CNGB3 CNNM1 CNST CNTN3 CNTN6 CNTNAP2 COA1 COL11A1 COL21A1 COL24A1 COL27A1 COL9A3 COLEC11 COPS9 COQ10B COQ9 COTL1 CPB1 CPN2 CPNE4 CPPED1 CPS1 CPT1C CPXM2 CR1 CR1L CRACD CRACR2A CREB3L2 CREB5 CRHBP CRIM1 CRIP1 CRK CRYAB CRYL1 CSGALNACT1 CSMD1 CSMD2 CSMD3 CSRNP3 CTBP2 CTBS CTNNA2 CTNNA3 CTNND2 CTSS CUL1 CUL5 CUX1 CUX2 CUZD1 CWC27 CXCL12 CXCL13 CYFIP1 CYLD CYP19A1 CYP2D7 CYP4F11 CYP8B1 CYRIA CYTH3 CYTH4 DAAM1 DAB1 DACH1 DARS1 DCDC1 DCDC2C DCLK2 DCTN6 DDRGK1 DDX21 DDX60L DEFB125 DENND1A DENND1B DGKB DGKI DHPS DHRS4L2 DHRSX DIO1 DIO2 DIP2B DIP2C DLG2 DLGAP1 DLGAP2 DLGAP3 DMXL1 DNAAF4 DNAH10 DNAH11 DNAH6 DNAH8 DNAI1 DNAJB6 DNAJC24 DNAJC5B DNAJC6 DNM3 DOCK1 DOCK10 DOCK4 DOCK8 DOK6 DOP1B DPF3 DPP10 DPP6 DPYS DRD3 DSC3 DSCAM DSG2 DSN1 DSP DST DTWD2 DUS1L DYDC2 DYNC2H1 DYNLL1 E2F5 EBF1 EBF2 EBF4 ECH1 ECPAS EDEM3 EEPD1 EFEMP1 EFHD1 EGFL6 EGFLAM EGFR EIF2B5 EIF3L EIPR1 ELAPOR2 ELFN2 ELL ELMO1 ELP4 ELP6 ENGASE ENTREP2 EP300 EPB41L4B EPCAM EPHB1 EPHB2 EPN2 EPS8L1 EPSTI1 ERBB4 ERC2 ERCC4 ERCC6L2 ERGIC1 ERI3 ERO1B ESRRG ETV1 ETV6 EVL EXD3 EXOC5 EXOSC2 EXPH5 EXT2 EYA1 EYA2 EYA4 EYS F11R FABP1 FAIM2 FAM110A FAM117B FAM135B FAM149A FAM184A FAM194C FAM219A FAM220A FAP FASTKD1 FAT1 FAT2 FBLN5 FBXO10 FBXO17 FBXO4 FBXW7 FBXW8 FCGBP FCN1 FCRLA FDXR FECH FEZ2 FGF1 FGF14 FGF9 FGGY FHAD1 FIGN FKBP1C FKBP5 FLCN FLT1 FLT3 FLT3LG FMN1 FN1 FOXK2 FOXRED2 FRMD4A FRMD6 FRMPD4 FRRS1L FRS2 FSCN1 FSIP2 FSTL5 FXR1 FXYD2 FXYD6-FXYD2 FYB1 FZD1 GABBR2 GABRG1 GABRP GADL1 GALM GALNT13 GALNT5 GALNTL5 GALNTL6 GAS7 GASK1A GATD3 GBE1 GCKR GCM1 GCNT2 GET4 GJB2 GJB6 GLI2 GLI3 GLIPR1 GLIPR1L2 GLIS3 GLP2R GLRA1 GLRX5 GMCL1 GMDS GNA14 GNAL GNAQ GNG7 GOLGA4 GOLGA8A GOLIM4 GOLPH3L GOLT1B GPATCH8 GPC3 GPC4 GPC5 GPC6 GPHB5 GPIHBP1 GPLD1 GPR137B GPR179 GPR19 GPR26 GPR39 GPR84 GPRC5C GRAMD1C GRB10 GRB7 GREB1 GREM2 GRHL3 GRID1 GRID2 GRIN2B GRIP1 GRK7 GRM3 GRM4 GRM6 GRM7 GSE1 GSG1 GTF2F2 GTF2IRD1 GUCA1B GYG2 H1-3 H3C6 H3C7 H3C8 H4C5 HAP1 HCK HCN1 HDAC9 HDGFL1 HECTD1 HELZ2 HERC4 HFE HIPK4 HK1 HMCN1 HMGB1 HMGN4 HNMT HNRNPL HORMAD1 HPSE2 HS3ST1 HS3ST4 HS3ST6 HSD17B2 HSF2BP HSPD1 HSPE1 HSPE1-MOB4 HTR3A HYKK ICA1L ICE2 ID3 IER5L IFNA8 IFNLR1 IFT80 IGF1 IGSF21 IL12RB2 IL17F IL1RAPL1 IL20RB IL27RA IL6R ILDR2 IMMP1L IMPG1 INPP4B INPP5B INSR INSYN1 INTS15 INVS IPCEF1 IQCJ-SCHIP1 IQCK IQCN ISL1 ITGA2B ITGA6 ITGAX ITGB4 ITIH5 ITPA ITPKC ITPR1 ITSN1 JAKMIP1 JAZF1 JMJD1C JUP KALRN KANK1 KAT2B KAZN KCNB1 KCNB2 KCNC2 KCND2 KCNH5 KCNH7 KCNH8 KCNIP1 KCNJ12 KCNJ16 KCNK1 KCNK12 KCNMA1 KCNMB2 KCNQ1 KCNQ5 KCNS3 KCNT2 KCTD8 KDM2A KDM2B KDM4C KHDRBS3 KIAA0825 KIAA1217 KIAA1549 KIAA1671 KIF16B KIF18B KIFBP KIFC1 KIR3DL2 KLHL1 KLHL41 KLK1 KLK10 KLK8 KNDC1 KPNA5 KRABD1 KREMEN1 KRR1 KRT15 KRT32 KRT37 KRT76 KRT77 KRT78 KRT79 KSR2 KYNU L3MBTL4 LAMA1 LAMA5 LAMB1 LANCL2 LARP4 LBH LCE1F LCE3D LCE3E LCLAT1 LDLR LDLRAD3 LDLRAD4 LDLRAP1 LEKR1 LGSN LHFPL3 LHX4 LINGO2 LIPC LMBRD1 LMO7 LONP2 LOXHD1 LOXL4 LPAR1 LPL LRFN5 LRP1B LRRC4C LRRC72 LRRFIP1 LTBP1 LUZP2 LVRN LY6E LYPD1 LYPD6 LYST LYZL2 LYZL4 LZTS3 MACC1 MACROD2 MAFB MAGI1 MAGI2 MAGOHB MALRD1 MALT1 MAML2 MAN1A2 MAN1C1 MAP3K13 MAP4K3 MAP9 MAPK1 MAPKAPK2 MARCO MASP2 MAST4 MATN2 MBD3 MBLAC2 MBOAT1 MBOAT2 MBTD1 MCC MCM10 MCM3 MCM9 MCOLN1 MCTP1 MCUB MED12L MED13L MED15 MEI1 MESP2 MEST MFN1 MFNG MGAT5 MICALL1 MICU1 MINPP1 MKX MLF1 MLLT6 MMP14 MMP2 MMP20 MMP26 MNAT1 MND1 MOB1B MOB4 MOCOS MORN3 MOSMO MOSPD1 MPLKIP MPP7 MREG MRPS24 MRPS28 MRPS30 MSI2 MSMB MTCL1 MTFR1 MTHFD2L MTMR7 MTOR MTREX MUSK MVB12B MYBL2 MYBPC2 MYMK MYO15B MYO16 MYO18B MYO1C MYO1D MYO1E MYO3B MYO5A MYOM1 MYPN MYT1L NAALADL2 NACC2 NAE1 NALF1 NANOS1 NAV2 NBR1 NCKAP5 NCOA6 NCOA7 NCOR2 NCR3LG1 NDUFS5 NEDD4L NELFA NELL1 NFAM1 NFIB NGF NHLRC2 NIBAN1 NKAIN2 NLGN1 NLRP7 NOL4 NOS1AP NOS3 NOVA1 NOX4 NPAS3 NPAT NPSR1 NR1I3 NR5A1 NRCAM NREP NRG1 NRG2 NRP1 NRROS NRSN2 NRXN1 NRXN3 NSG2 NSMCE2 NSMCE3 NSRP1 NT5DC1 NTN5 NTNG1 NTNG2 NUCLEOLIN NUDCD2 NUP160 NUTM1 NWD2 NXPE1 OMA1 OR2T6 OR2W3 OR3A3 OR4D10 OR4K13 OR5A1 OR5AU1 OR7A5 ORC1 OSBPL10 OSBPL5 OTOG OTUB2 OTUD7A OVCH1 OXCT1 OXR1 PABPC1 PACC1 PAFAH1B2 PAG1 PAK1 PAK5 PALD1 PALLD PALM2AKAP2 PAM PAMR1 PANK2 PAQR5 PARD3 PARD3B PARVA PARVG PATJ PC PCCA PCDH15 PCDHA13 PCDHA6 PCDHA9 PCED1B PCF11 PCM1 PCP4L1 PCSK5 PCSK7 PDE3B PDE4B PDE4D PDE4DIP PDE6A PDGFB PDLIM5 PDPK1 PDYN PEAK1 PEBP4 PECR PEX14 PFKL PGAP2 PGM5 PHACTR3 PHETA2 PHF5A PIAS1 PIK3R5 PIN4 PITPNA PITPNB PKD1L2 PKD2L1 PLAC1 PLAU PLAUR PLCB4 PLCD1 PLCE1 PLCH1 PLCL2 PLD6 PLEKHG1 PLEKHH2 PLEKHM3 PLK5 PLPPR1 PLS3 PLSCR1 PLXNA4 PLXNC1 PMS1 PMS2 POC5 POF1B POFUT1 POLD1 POLK POLM POLN POLR1A POLR1E POLR2D POLR2F POP1 POU2AF2 POU2F3 POU6F2 PPARGC1B PPEF1 PPFIBP2 PPIC PPIG PPM1D PPP1R12B PPP1R13L PPP1R8 PPP2R1A PPP2R2B PPP2R5E PRDM12 PRDM16 PRDM2 PRDX2 PRG4 PRKAR2B PRKCA PRKCB PRKCE PRKD1 PRKG1 PRKN PRKX PRMT3 PRR35 PRR5 PRRX2 PSD3 PSG11 PSG2 PTCH1 PTGFR PTK2B PTN PTPN12 PTPN4 PTPRD PTPRK PTPRN2 PTPRR PTPRT PURG PUS7 PVR RAB11FIP4 RAB22A RAB23 RAB27A RAB27B RAB31 RAB36 RAB3C RABGAP1L RAC2 RAD51B RADIL RALGDS RALYL RAMP1 RAP1GAP2 RARB RB1 RBFOX1 RBFOX3 RBL1 RBM14-RBM4 RBM38 RBM47 RBMS3 RBPJ RCE1 REC114 RECQL REEP3 REEP5 RELN RET RETREG1 REXO2 RFLNA RFNG RFTN2 RGL2 RGMB RGS12 RGS17 RGS6 RGS7 RHOD RIBC2 RIC1 RICTOR RIMOC1 RIN3 RINL RINT1 RIPOR2 RIPOR3 RNASE3 RNASEH2A RNF150 RNF180 RNF216 RNF34 RNFT2 RNLS ROBO2 ROR2 RORA RORB RORC RPGRIP1 RPL13A RPL37A RPS11 RPS6KA2 RRM1 RSPH14 RSU1 RTN4IP1 RTN4R RTN4RL1 RTN4RL2 RUFY4 RUNX3 RWDD1 RYR1 RYR3 S100Z SAMD11 SAMD13 SAMD9L SAP130 SASS6 SBF2 SCAF4 SCAMP4 SCARA5 SCGB1A1 SCRG1 SCUBE1 SDC2 SDCCAG8 SDK1 SELENBP1 SEMA3A SEMA3C SEMA5B SEMA6A SEMA6D SENP5 SERINC5 SERPINE2 SETD3 SF3B1 SGCD SGCG SGCZ SGO1 SGSM1 SH2D4B SH3PXD2B SH3RF3 SHANK1 SHANK2 SHISA9 SHISAL1 SHKBP1 SHOC1 SHOX SIAH3 SIGLEC15 SLC12A7 SLC14A1 SLC14A2 SLC15A1 SLC1A1 SLC1A3 SLC24A2 SLC24A4 SLC25A22 SLC25A36 SLC25A47 SLC26A3 SLC26A4 SLC27A4 SLC2A9 SLC35F1 SLC35F3 SLC36A1 SLC38A7 SLC39A11 SLC45A1 SLC47A1 SLC47A2 SLC49A4 SLC4A11 SLC6A13 SLC6A19 SLC6A20 SLC6A9 SLC9A9 SLCO1B1 SLCO1C1 SLCO3A1 SLCO6A1 SLIT1 SLIT3 SLITRK3 SMAD4 SMCHD1 SMIM20 SMOC2 SMOX SMYD3 SNAP25 SNAP91 SNTG2 SNUPN SNX1 SNX24 SNX29 SNX6 SORCS1 SORCS2 SORCS3 SORL1 SOSTDC1 SOX5 SP100 SPAG16 SPATA7 SPMIP6 SPOCK1 SPTLC3 SREBF2 SRL SRP19 SRRM1 SSH3 SSR1 SSU72 ST3GAL1 ST3GAL4 ST6GAL2 ST6GALNAC1 ST6GALNAC3 ST6GALNAC5 ST8SIA2 ST8SIA4 STAM2 STEAP1B STIM1 STIM2 STK10 STK24 STK38 STX8 STXBP5 STYK1 SUGCT SUMF1 SV2C SVEP1 SVOPL SYK SYNGAP1 SYNPO2 SYT1 SYT7 SYTL2 TAAR6 TACC1 TACC2 TAF3 TAS1R1 TBC1D1 TBC1D10C TBC1D22A TBCA TBL1XR1 TBX15 TBX18 TBX4 TCERG1L TCF20 TDRKH TEAD1 TECRL TECTA TEF TENM2 TENM3 TENT4A TENT4B TERB1 TES TET1 TFCP2L1 TFDP2 TFEC TGFBR3 TGM2 THEMIS THNSL2 THSD4 THSD7B TIAM1 TIGD7 TJP1 TJP2 TK2 TLE1 TLE3 TLL2 TMED3 TMEFF2 TMEM108 TMEM119 TMEM120B TMEM132C TMEM164 TMEM169 TMEM183A TMEM200A TMEM221 TMEM232 TMEM245 TMEM74 TMEM80 TMOD3 TMPO TMTC1 TMTC2 TNFRSF10B TNFRSF10D TNFRSF13C TNFRSF19 TNIK TNKS TNPO2 TNR TOB2 TOP6BL TOX TP53BP2 TP63 TPH2 TPK1 TPST1 TPST2 TRAPPC10 TRAPPC9 TRDN TRIM58 TRIM59 TRIO TRPM2 TRPM8 TRPS1 TSHR TSHZ2 TSPAN11 TSPAN14 TSPAN18 TSPAN32 TTBK1 TTC21B TTC23 TTC28 TTC7B TTLL3 TTLL7 TTYH2 TUBGCP5 TUSC3 TYR UBASH3B UBIAD1 UBTD2 UGGT1 UGT2B10 UHRF2 UNC13A UNC13C UNC5C UNC5D UPF3B UPK2 URB1 URGCP-MRPS24 USH2A USP48 UTP11 UTP18 UTRN VAV1 VAV2 VDAC1 VEPH1 VIM VLDLR VNN2 VPS52 VTI1A VWC2L WARS1 WDFY3 WDR12 WDR25 WDR53 WDR72 WDR83 WNT3 WNT4 WNT9B WWOX XDH XPC XPR1 XRCC5 YEATS2 YJU2 ZBTB20 ZBTB7C ZBTB9 ZCCHC2 ZDHHC9 ZFHX2 ZFHX3 ZFP37 ZFYVE16 ZFYVE28 ZHX2 ZHX3 ZMAT4 ZMIZ1 ZNF12 ZNF217 ZNF32 ZNF366 ZNF385B ZNF385D ZNF395 ZNF470 ZNF503 ZNF521 ZNF532 ZNF546 ZNF662 ZNF689 ZNF747 ZNF75A ZNF766 ZNF804B ZNF853 ZNF98 ZPLD1 ZSCAN5C ZSWIM5 ZYG11B

Column: pnas.1716314116.sd09.xlsx-VEPTB-HGNC_Previous_Symbols
Genes (357): ABHD12B ACTN4 ADAMTSL1 ADCY3 ADGB ADGRL2 AGAP1 AKAP13 AKR1D1 ALDH7A1 ANK2 ANKRD60 ANXA4 APBB1 APP ASAH1 ASTN1 ATG2B ATP1A2 ATP1A4 ATXN7L1 AZIN1 BAK1 BMP6 BPIFA3 BTN1A1 C2CD5 CA5A CA8 CADM2 CAMK2D CARF CARMIL1 CARMIL3 CBLN4 CCDC171 CCDC88C CCL17 CCL25 CCR5 CCSER1 CD81 CDK18 CELF2 CENPM CEP41 CERKL CHMP1B CLTCL1 CNNM1 CNST CNTN3 COA1 COL11A1 COQ9 CRIM1 CRYAB CSRNP3 CUX1 CUX2 CWC27 CXCL13 CYLD CYP19A1 CYTH3 CYTH4 DACH1 DCLK2 DDRGK1 DENND1A DGKB DIO1 DIP2C DLGAP2 DNAH6 DOK6 DOP1B DSC3 DSN1 DST DYNC2H1 DYNLL1 EBF1 EDEM3 EGFL6 EGFR ELL ELP4 EPHB1 ERCC4 ERCC6L2 ERI3 EXOC5 F11R FAM110A FAM117B FAM184A FAM219A FBXO17 FBXW8 FCRLA FDXR FGF1 FLT1 FRMD4A FRMD6 FRRS1L FSCN1 GABBR2 GALNT15 GASK1A GCM1 GET4 GLIS3 GLRA1 GLRX5 GOLIM4 GPC3 GPR137B GPR179 GRHL3 GRIN2B GSE1 GTF2IRD1 H1-3 H3C6 H3C7 H3C8 H4C5 HCN1 HDGFL1 HMCN1 HMGB1 HMGN4 HNRNPL HPSE2 HS3ST5 HSPD1 HYKK IFNLR1 IFT80 IL20RB ILDR2 IMPG1 INVS ITGA2B ITGAX JMJD1C JUP KALRN KANK1 KAT2B KCNMA1 KDM2A KDM2B KDM4C KIAA0825 KIF16B KIFC1 KLHL41 KLK8 KREMEN1 KRR1 KRT32 KRT37 KRT77 LAMA1 LANCL2 LCLAT1 LDLRAD4 LGSN LHFPL4 LINGO2 LMBRD1 LMO7 LOXHD1 LPL LRFN5 LYPD1 MACROD2 MAFB MAGI1 MAP4K3 MASP2 MBOAT1 MBOAT2 MED13L MICU1 MOB1B MPLKIP MRPS30 MTREX MYO5A NACC2 NAE1 NBR1 NELFA NGF NIBAN1 NLRP7 NPSR1 NR5A1 NREP NRROS NRSN2 NRXN3 NSMCE2 NSRP1 NT5DC1 NTNG1 NUTM1 NXPE1 OR4D10 OR5A1 ORC1 OTUB2 OXCT1 PACC1 PARD3B PARVA PCDHA13 PCDHA6 PCED1B PDE4B PDE4D PDE4DIP PDE6A PDGFB PDYN PGAP2 PHACTR3 PIAS1 PITPNA PLCH1 PLCL2 PLEKHM3 PLK5 PMS1 POC5 POLD1 POLK PPEF1 PPP1R12B PPP2R2B PRDX2 PRG4 PRKCA PRKD1 PSG2 PTK2B PTN PTPRQ PVR RAD51B RAP1GAP2 RB1 RBM38 REEP3 REEP5 RFTN2 RGL2 RHOD RIBC2 RIPOR2 RNASE3 RNFT2 RNLS RPGRIP1 RPL13A RUNX3 SAMD9L SBF2 SCAF4 SCGB1A1 SEMA3A SEMA3C SEMA5B SEMA6A SERINC5 SETD3 SGSM1 SH3PXD2B SH3RF3 SHANK2 SIGLEC15 SLC14A1 SLC25A47 SLC26A4 SLC35F1 SLC39A11 SLC45A1 SLCO1B1 SLCO1C1 SLCO3A1 SLIT1 SLIT3 SMAD4 SMIM20 SMOX SNAP25 SNUPN SNX29 SORL1 SPATA7 ST3GAL1 ST6GAL2 ST6GALNAC1 ST6GALNAC3 ST6GALNAC5 ST8SIA2 ST8SIA4 SVEP1 SYT7 TAAR6 TAS1R1 TBC1D22A TBX15 TENM2 TENT4A TET1 TJP2 TMED3 TMEM183A TMEM200A TMEM245 TOB2 TRAPPC10 TRIM39 TRIM59 TRPC7 TSPAN14 TTC7B TWNK UBIAD1 UGGT1 UPF3B URB1 USH2A USP31 UTP18 UTRN VAV1 VPS52 WARS1 WDR25 WNT9B ZBTB20 ZBTB7C ZCCHC2 ZFHX2 ZFHX3 ZHX3 ZMIZ1 ZNF12 ZNF385B ZNF385D ZNF546

Column: pnas.1716314116.sd09.xlsx-VEPTB-HGNC_Ensembl_ID_supplied_by_Ensembl
Genes (1413): A1CF ABCA1 ABCA8 ABCC1 ABCC3 ABCC8 ABCG1 ABHD12B ABHD17A ABHD2 ABLIM2 ACACA ACADSB ACAT1 ACO2 ACOT12 ACOXL ACTN1 ACTN2 ACTN4 ADAD1 ADAM12 ADAMTS14 ADAMTS6 ADAMTSL1 ADAMTSL3 ADCY2 ADCY7 ADCY8 ADCYAP1 ADGB ADGRB3 ADGRG3 ADGRG5 ADGRL2 ADGRL3 ADK AGAP1 AGBL4 AGRN AGXT2 AHDC1 AHNAK AHRR AK5 AKAP13 AKAP19 AKAP7 AKNA AKR1D1 ALDH7A1 ALPL AMBP ANK2 ANK3 ANKH ANKRD27 ANKRD44 ANKRD53 ANKRD60 ANO3 ANO5 ANTXR1 ANXA4 AP3B1 APBA2 APBB1 APBB1IP APP AQP9 ARFGEF1 ARHGAP15 ARHGAP22 ARHGAP24 ARHGAP25 ARHGAP26 ARHGAP28 ARHGAP30 ARHGAP8 ARHGEF10L ARHGEF3 ARHGEF7 ARID1B ARMC3 ARMC9 ARNT2 ARPP21 ART5 ASAH1 ASB7 ASIC2 ASTN1 ASTN2 ATAD3A ATAD3B ATAD3C ATF1 ATF2 ATF7IP2 ATG16L1 ATG2B ATIC ATOX1 ATP1A2 ATP1A4 ATP2B1 ATP2B2 ATP2B4 ATP5F1C ATP5MC3 ATP5PD ATP8A1 ATP8A2 ATXN7L1 AUTS2 AZIN1 BAK1 BASP1 BCAS3 BCL2 BCR BEAN1 BEGAIN BFSP1 BFSP2 BICDL1 BLCAP BLNK BLTP1 BMP6 BMPER BNC2 BPIFA3 BRAP BRCA1 BRCA2 BRF1 BRINP1 BSDC1 BSPH1 BTBD1 BTF3L4 BTN1A1 C11orf65 C11orf71 C16orf95 C2CD5 C7orf33 C9 CA1 CA10 CA5A CA8 CABCOCO1 CACNA1I CACNA1S CADM2 CADPS2 CALCRL CALD1 CALN1 CALU CAMK2D CAMTA1 CAPN12 CAPN14 CAPN2 CAPN9 CARD10 CARD6 CARF CARMIL1 CASD1 CBLIF CBLN2 CBLN4 CCBE1 CCDC12 CCDC141 CCDC171 CCDC38 CCDC6 CCDC60 CCDC81 CCDC85A CCDC85C CCDC88C CCDC89 CCL17 CCL25 CCN5 CCR5 CCSER1 CCT4 CD160 CD163 CD207 CD300A CD81 CD82 CD84 CDC42 CDC73 CDCA2 CDH10 CDH12 CDH13 CDH17 CDH18 CDH23 CDH4 CDH9 CDHR3 CDK18 CDK8 CDKL4 CDON CDV3 CELF2 CELSR1 CENPM CEP128 CEP41 CERKL CERT1 CETN3 CFAP20DC CFAP410 CFTR CGB5 CHD9 CHL1 CHRDL2 CHRM3 CHRNA10 CHRNA7 CHST11 CHST8 CIBAR1 CIMAP2 CIROZ CLASP2 CLCF1 CLEC19A CLIP3 CLMB CLMN CLSTN2 CLTCL1 CMIP CNGA3 CNGB3 CNNM1 CNST CNTN3 CNTN6 CNTNAP2 COA1 COL11A1 COL21A1 COL24A1 COL27A1 COL9A3 COLEC11 COPS9 COQ10B COQ9 COTL1 CPB1 CPN2 CPNE4 CPPED1 CPS1 CPT1C CPXM2 CR1 CR1L CRACD CREB3L2 CREB5 CRHBP CRIM1 CRIP1 CRK CRYAB CRYL1 CSGALNACT1 CSMD1 CSMD2 CSMD3 CSRNP3 CTBP2 CTBS CTNNA2 CTNNA3 CTNND2 CTSS CUL1 CUL5 CUX1 CUX2 CUZD1 CWC27 CXCL12 CXCL13 CYFIP1 CYP19A1 CYP4F11 CYP8B1 CYRIA CYTH3 CYTH4 DAAM1 DAB1 DACH1 DARS1 DCDC1 DCDC2C DCLK2 DCTN6 DDRGK1 DDX21 DDX60L DEFB125 DENND1A DENND1B DGKB DGKI DHPS DHRS4L2 DHRSX DIO1 DIO2 DIP2B DIP2C DLG2 DLGAP1 DLGAP3 DMXL1 DNAAF4 DNAH10 DNAH6 DNAH8 DNAI1 DNAJB6 DNAJC24 DNAJC5B DNAJC6 DNM3 DOCK1 DOCK10 DOCK4 DOCK8 DOK6 DOP1B DPF3 DPP10 DPP6 DPYS DRD3 DSC3 DSCAM DSG2 DSN1 DSP DST DTWD2 DUS1L DYDC2 DYNC2H1 DYNLL1 E2F5 EBF1 EBF2 EBF4 ECH1 ECPAS EDEM3 EEPD1 EFEMP1 EFHD1 EGFL6 EGFLAM EGFR EIF2B5 EIF3L EIPR1 ELAPOR2 ELFN2 ELL ELMO1 ELP4 ELP6 ENGASE ENTREP2 EP300 EPB41L4B EPCAM EPHB1 EPHB2 EPN2 EPS8L1 EPSTI1 ERBB4 ERC2 ERCC4 ERCC6L2 ERGIC1 ERI3 ERO1B ESRRG ETV1 ETV6 EVL EXD3 EXOC5 EXOSC2 EXPH5 EXT2 EYA1 EYA2 EYA4 EYS F11R FABP1 FAIM2 FAM110A FAM117B FAM135B FAM149A FAM184A FAM194C FAM219A FAM220A FAP FASTKD1 FAT1 FAT2 FBLN5 FBXO10 FBXO17 FBXO4 FCGBP FCN1 FCRLA FDXR FECH FEZ2 FGF1 FGF14 FGF9 FGGY FHAD1 FIGN FKBP1C FKBP5 FLCN FLT1 FLT3 FLT3LG FMN1 FN1 FOXK2 FOXRED2 FRMD4A FRMD6 FRMPD4 FRRS1L FRS2 FSCN1 FSIP2 FSTL5 FXR1 FXYD6-FXYD2 FYB1 FZD1 GABBR2 GABRG1 GABRP GADL1 GALM GALNT13 GALNT5 GALNTL5 GALNTL6 GASK1A GATD3 GBE1 GCKR GCM1 GCNT2 GET4 GJB2 GJB6 GLI2 GLI3 GLIPR1 GLIPR1L2 GLIS3 GLP2R GLRA1 GLRX5 GMCL1 GMDS GNA14 GNAL GNAQ GNG7 GOLGA4 GOLGA8A GOLIM4 GOLPH3L GOLT1B GPATCH8 GPC3 GPC4 GPC5 GPC6 GPHB5 GPLD1 GPR137B GPR179 GPR19 GPR26 GPR39 GPRC5C GRAMD1C GRB10 GRB7 GREB1 GREM2 GRHL3 GRID1 GRID2 GRIP1 GRK7 GRM3 GRM4 GRM7 GSE1 GSG1 GTF2F2 GTF2IRD1 GUCA1B GYG2 H1-3 H3C6 H3C7 H4C5 HAP1 HCK HCN1 HDAC9 HDGFL1 HECTD1 HELZ2 HERC4 HFE HIPK4 HK1 HMCN1 HMGB1 HMGN4 HNMT HNRNPL HORMAD1 HPSE2 HS3ST1 HS3ST4 HS3ST6 HSD17B2 HSF2BP HSPD1 HSPE1 HSPE1-MOB4 HYKK ICA1L ID3 IER5L IFNA8 IFNLR1 IFT80 IGF1 IGSF21 IL12RB2 IL17F IL1RAPL1 IL20RB IL27RA IL6R ILDR2 IMMP1L IMPG1 INPP4B INPP5B INSR INSYN1 INTS15 INVS IPCEF1 IQCK IQCN ISL1 ITGA2B ITGA6 ITGAX ITGB4 ITIH5 ITPA ITPKC ITPR1 ITSN1 JAKMIP1 JAZF1 JMJD1C JUP KALRN KANK1 KAT2B KAZN KCNB1 KCNB2 KCND2 KCNH5 KCNH7 KCNH8 KCNIP1 KCNJ12 KCNJ16 KCNK1 KCNK12 KCNMA1 KCNMB2 KCNQ1 KCNQ5 KCNS3 KCNT2 KCTD8 KDM2A KDM2B KDM4C KHDRBS3 KIAA0825 KIAA1217 KIAA1549 KIAA1671 KIF16B KIFBP KIFC1 KIR3DL2 KLHL1 KLHL41 KLK1 KLK10 KLK8 KNDC1 KPNA5 KRABD1 KREMEN1 KRR1 KRT15 KRT32 KRT37 KRT76 KRT77 KRT78 KRT79 KSR2 KYNU L3MBTL4 LAMA1 LAMA5 LAMB1 LANCL2 LARP4 LBH LCE1F LCE3D LCE3E LCLAT1 LDLR LDLRAD3 LDLRAD4 LDLRAP1 LEKR1 LGSN LHFPL3 LHX4 LINGO2 LIPC LMBRD1 LMO7 LONP2 LOXHD1 LOXL4 LPAR1 LPL LRFN5 LRP1B LRRC4C LRRC72 LRRFIP1 LTBP1 LUZP2 LY6E LYPD1 LYPD6 LYST LYZL2 LYZL4 MACC1 MACROD2 MAFB MAGI1 MAGI2 MAGOHB MALT1 MAML2 MAN1A2 MAN1C1 MAP3K13 MAP4K3 MAP9 MAPK1 MAPKAPK2 MARCHF1 MARCHF11 MARCHF6 MARCHF8 MARCO MASP2 MAST4 MBD3 MBLAC2 MBOAT1 MBOAT2 MBTD1 MCC MCM10 MCM3 MCM9 MCOLN1 MCTP1 MCUB MED12L MED13L MED15 MEI1 MESP2 MEST MFN1 MFNG MGAT5 MICALL1 MICU1 MINPP1 MKX MLF1 MLLT6 MMP14 MMP2 MMP20 MMP26 MNAT1 MND1 MOB1B MOB4 MOCOS MORN3 MOSMO MOSPD1 MPLKIP MPP7 MREG MRPS24 MRPS28 MRPS30 MSMB MTHFD2L MTMR7 MTOR MTREX MUSK MVB12B MYBL2 MYBPC2 MYMK MYO15B MYO16 MYO18B MYO1C MYO1D MYO1E MYO3B MYO5A MYOM1 MYPN MYT1L NAALADL2 NACC2 NAE1 NALF1 NANOS1 NAV2 NBR1 NCKAP5 NCOA6 NCOA7 NCOR2 NCR3LG1 NDUFS5 NELFA NELL1 NFAM1 NFIB NGF NHLRC2 NIBAN1 NKAIN2 NLGN1 NLRP7 NOL4 NOS1AP NOS3 NOVA1 NOX4 NPAS3 NPAT NPSR1 NR1I3 NR5A1 NRCAM NREP NRG1 NRG2 NRP1 NRROS NRSN2 NRXN1 NRXN3 NSMCE2 NSMCE3 NSRP1 NT5DC1 NTN5 NTNG1 NTNG2 NUCLEOLIN NUDCD2 NUP160 NUTM1 NXPE1 OMA1 OR2T6 OR2W3 OR3A3 OR4D10 OR4K13 OR5A1 OR5AU1 OR7A5 ORC1 OSBPL10 OSBPL5 OTOG OTUB2 OTUD7A OVCH1 OXCT1 OXR1 PABPC1 PACC1 PAFAH1B2 PAK5 PALD1 PALLD PAM PAMR1 PANK2 PAQR5 PARD3 PARD3B PARVA PARVG PATJ PC PCCA PCDH15 PCDHA13 PCDHA6 PCDHA9 PCED1B PCF11 PCM1 PCP4L1 PCSK5 PCSK7 PDE3B PDE4B PDE4DIP PDE6A PDGFB PDLIM5 PDPK1 PDYN PEAK1 PEBP4 PECR PEX14 PFKL PGAP2 PGM5 PHACTR3 PHETA2 PHF5A PIAS1 PIK3R5 PIN4 PITPNA PITPNB PKD1L2 PKD2L1 PLAC1 PLAU PLAUR PLCB4 PLCD1 PLCE1 PLCH1 PLCL2 PLD6 PLEKHG1 PLEKHH2 PLEKHM3 PLK5 PLS3 PLSCR1 PLXNA4 PLXNC1 PMS1 POC5 POF1B POFUT1 POLD1 POLK POLM POLN POLR1A POLR1E POLR2D POLR2F POP1 POU2AF2 POU2F3 POU6F2 PPARGC1B PPEF1 PPFIBP2 PPIC PPIG PPM1D PPP1R12B PPP1R13L PPP1R8 PPP2R1A PPP2R2B PPP2R5E PRDM12 PRDM16 PRDM2 PRDX2 PRG4 PRKAR2B PRKCA PRKCB PRKCE PRKD1 PRKG1 PRKN PRKX PRMT3 PRR5 PRRX2 PRSS2 PSD3 PSG11 PSG2 PTCH1 PTGFR PTK2B PTN PTPN12 PTPN4 PTPRD PTPRK PTPRN2 PTPRR PTPRT PURG PUS7 PVR RAB11FIP4 RAB22A RAB23 RAB27A RAB27B RAB31 RAB36 RAB3C RABGAP1L RAC2 RAD51B RADIL RALGDS RALYL RAMP1 RAP1GAP2 RARB RB1 RBFOX1 RBFOX3 RBL1 RBM14-RBM4 RBM38 RBM47 RBMS3 RBPJ RCE1 RECQL REEP3 REEP5 RELN RET RETREG1 REXO2 RFNG RFTN2 RGL2 RGMB RGS12 RGS17 RGS6 RGS7 RHOD RIBC2 RICTOR RIMOC1 RIN3 RINL RINT1 RIPOR2 RIPOR3 RNASE3 RNASEH2A RNF150 RNF180 RNF216 RNF34 RNFT2 RNLS ROBO2 ROR2 RORA RORB RORC RPGRIP1 RPL13A RPL37A RPS11 RPS6KA2 RRM1 RSU1 RTN4IP1 RTN4R RTN4RL1 RTN4RL2 RUFY4 RUNX3 RWDD1 RYR1 RYR3 S100Z SAMD11 SAMD13 SAMD9L SAP130 SASS6 SBF2 SCAF4 SCAMP4 SCARA5 SCGB1A1 SCRG1 SCUBE1 SDC2 SDCCAG8 SDK1 SELENBP1 SEMA3A SEMA3C SEMA5B SEMA6D SENP5 SEPTIN11 SEPTIN3 SERINC5 SERPINE2 SETD3 SF3B1 SGCG SGCZ SGO1 SGSM1 SH2D4B SH3PXD2B SH3RF3 SHANK1 SHANK2 SHISA9 SHISAL1 SHKBP1 SHOC1 SHOX SIAH3 SIGLEC15 SLC12A7 SLC14A1 SLC14A2 SLC15A1 SLC1A1 SLC1A3 SLC24A2 SLC24A4 SLC25A22 SLC25A36 SLC25A47 SLC26A3 SLC26A4 SLC27A4 SLC2A9 SLC35F1 SLC35F3 SLC36A1 SLC38A7 SLC39A11 SLC45A1 SLC47A1 SLC47A2 SLC49A4 SLC4A11 SLC6A13 SLC6A19 SLC6A20 SLC6A9 SLC9A9 SLCO1B1 SLCO1C1 SLCO3A1 SLCO6A1 SLIT1 SLIT3 SLITRK3 SMAD4 SMCHD1 SMIM20 SMOC2 SMOX SMYD3 SNAP25 SNAP91 SNTG2 SNUPN SNX1 SNX24 SNX29 SNX6 SORCS1 SORCS2 SORCS3 SORL1 SOSTDC1 SOX5 SP100 SPAG16 SPATA7 SPMIP6 SPOCK1 SPTLC3 SREBF2 SRL SRP19 SRRM1 SSH3 SSR1 SSU72 ST3GAL1 ST3GAL4 ST6GAL2 ST6GALNAC1 ST6GALNAC3 ST6GALNAC5 ST8SIA2 ST8SIA4 STAM2 STEAP1B STIM1 STIM2 STK10 STK24 STK38 STX8 STXBP5 SUMF1 SV2C SVEP1 SVOPL SYK SYNGAP1 SYNPO2 SYT1 SYT7 SYTL2 TAAR6 TACC1 TACC2 TAF3 TAS1R1 TBC1D1 TBC1D10C TBC1D22A TBCA TBL1XR1 TBX15 TBX18 TBX4 TCERG1L TCF20 TDRKH TEAD1 TECRL TECTA TEF TENM2 TENM3 TENT4A TENT4B TERB1 TES TET1 TFCP2L1 TFDP2 TFEC TGFBR3 TGM2 THEMIS THNSL2 THSD4 THSD7B TIAM1 TIGD7 TJP1 TJP2 TK2 TLE1 TLE3 TLL2 TMED3 TMEFF2 TMEM108 TMEM119 TMEM120B TMEM132C TMEM164 TMEM169 TMEM183A TMEM200A TMEM221 TMEM232 TMEM245 TMEM74 TMEM80 TMOD3 TMPO TMTC1 TMTC2 TNFRSF10B TNFRSF10D TNFRSF13C TNFRSF19 TNIK TNKS TNPO2 TNR TOB2 TOP6BL TOX TP53BP2 TP63 TPH2 TPK1 TPST1 TPST2 TRAPPC10 TRAPPC9 TRDN TRIM58 TRIM59 TRIO TRPM2 TRPM8 TRPS1 TSHR TSHZ2 TSPAN11 TSPAN14 TSPAN18 TSPAN32 TTBK1 TTC21B TTC23 TTC28 TTC7B TTLL3 TTLL7 TTYH2 TUBGCP5 TUSC3 TWNK TYR UBASH3B UBIAD1 UBTD2 UGGT1 UGT2B10 UHRF2 UNC13A UNC13C UNC5C UNC5D UPF3B UPK2 URB1 URGCP-MRPS24 USH2A USP48 UTP11 UTP18 UTRN VAV1 VAV2 VDAC1 VEPH1 VIM VLDLR VNN2 VPS52 VTI1A VWC2L WARS1 WDFY3 WDR12 WDR25 WDR53 WDR72 WDR83 WNT3 WNT4 WNT9B WWOX XDH XPC XPR1 XRCC5 YEATS2 YJU2 ZBTB20 ZBTB7C ZBTB9 ZCCHC2 ZDHHC9 ZFHX2 ZFHX3 ZFP37 ZFYVE16 ZFYVE28 ZHX2 ZHX3 ZMAT4 ZMIZ1 ZNF12 ZNF217 ZNF32 ZNF366 ZNF385B ZNF385D ZNF395 ZNF470 ZNF503 ZNF521 ZNF532 ZNF546 ZNF662 ZNF689 ZNF747 ZNF75A ZNF766 ZNF804B ZNF853 ZNF98 ZPLD1 ZSCAN5C ZSWIM5 ZYG11B

Column: pnas.1716314116.sd09.xlsx-PROM-Hugo_Symbol
Genes (20): AUTS2 BANK1 CCBE1 DOCK1 DYNC1I1 EMC2 GRB10 KCNJ12 MCC MYO1F PCDH9 PLGRKT PLXNA4 PRIM2 RPS3 SLC25A27 SLC9B2 TRPM3 YTHDC2 ZNF804B

Column: pnas.1716314116.sd09.xlsx-PROM-HGNC_Ensembl_ID_supplied_by_Ensembl
Genes (19): AUTS2 CCBE1 DOCK1 DYNC1I1 EMC2 GRB10 KCNJ12 MCC MYO1F PCDH9 PLGRKT PLXNA4 PRIM2 RPS3 SLC25A27 SLC9B2 TRPM3 YTHDC2 ZNF804B
